Paper: PMC11930185 (part 3 of 3)
Gene lists read by software from the paper's tables and supplementary files (Rummagene). Names were converted to human gene symbols, whatever the organism studied; row order is not kept.

Column: mmc6.xlsx-S5A-Unnamed_2
Genes (93): PDLIM5, KCNIP3, SYTL2, PARK7, DPH5, NIT2, GSTZ1, METTL27, TRPV2, EPM2A, TARS3, PLCD1, ALDH9A1, FNTB, ARMH3, PTER, RETSAT, F3, HADH, L3HYPDH, TMLHE, LHPP, VPS52, CD151, DUT, SLC1A4, YARS2, ATAD3A, NAPG, PCBD2, MX2, PDHX, HDHD2, GFM2, TKFC, CAT, NADSYN1, TMEM186, SLC27A2, ACAA2, ANXA3, CBS, LIAS, PRODH, SPECC1, SARS2, VWA5B2, CRPPA, STX17, RBBP9, GSTA4, ENDOG, LRSAM1, PDYN, PLS1, FAM151B, DECR1, CNRIP1, KYAT3, GSTA1, SCRN3, ME3, SCRN2, FABP4, PLA2G7, FUCA2, INSR, NQO2, ATG7, CEP131, SELENOO, LSS, DGUOK, SQOR, PYROXD2, CBR3, SLC13A3, CLYBL, SLC27A3, LARS2, ACYP2, AMACR, FECH, SDF4, OXSM, GLB1, NUBP2, CAMKMT, VWF, ZFYVE9, FCSK, BPHL, PLA2G6

Column: mmc6.xlsx-S5B-Unnamed_3
Genes (28): FPGT, LRSAM1, EXOG, AIFM3, SGSM3, TRAPPC8, HOOK3, CRPPA, NOL3, HSD17B8, PCCA, PLA2G6, SLC22A4, ACADM, YARS2, DDC, TRPV2, CBFB, LARS2, RABEP1, SPECC1, GSTA3, PLCD1, PRODH, PTER, VPS52, GLCCI1, GSTA1

Column: mmc6.xlsx-S5B-Unnamed_12
Genes (23): GRIK2, UNC80, NCDN, TRIM2, JCAD, TAOK1, SPIN2A, PPP2R2B, ACADVL, TMEM143, PCCB, UBE2M, VPS50, RPA1, TRAPPC11, GLYCTK, FLOT1, FLOT2, PIGBOS1, LRRC8D, PDK1, MEAK7, SLC6A5
